Paper: PMC4320586
Gene lists read by software from the paper's tables and supplementary files (Rummagene). Names were converted to human gene symbols, whatever the organism studied; row order is not kept.

Column: 12885_2014_5198_MOESM14_ESM.xlsx-Sheet1_2-ADDITIONAL_FILE_2_GENES_MUTATIONS_ON_ION_TORRENT_AMPLISEQ_PANEL_V1
Caption: as per manufacturer’s protocols (see Additional file 13 for methodological details and Additional file **14**)  Additional file 14: “Genes/Mutations on Ion Torrent AmpliSeq panel v1”. Lists genes and hot spot mutations included on the Ion Torrent AmpliSeq panel. (XLSX 39 KB)
Genes (28): RB1, NOTCH1, IDH1, PTEN, VHL, MLH1, SMO, JAK3, HRAS, NPM1, PTPN11, PDGFRA, GNAS, KIT, JAK2, NRAS, SRC, KRAS, SMAD4, MPL, KDR, STK11, SMARCB1, TP53, PIK3CA, MET, HNF1A, RET
